Paper: PMC3541156
Source: Rummagene, which extracts columns of genes from supplementary tables. Genes are given as human symbols even where the study used another organism, and not in the table's order.

Column: 1742-4933-9-25.nxml--Unnamed_0
Caption: the circulating cytokines tested in common to both multiplex kits in the study (Table **5**)  Pairwise Pearson correlation between circulating cytokine and chemokine levels in rhesus macaquesaIFN-γIL-1βIL-6IL-12/23(p40)IL-15TNF-αMCP-1MIP-1αIL-1raIL-4MIP-1βIL-17MIFEotaxinIL-8I-TACMDCMIGRANTES
Genes (10): CCL2, CCL5, CXCL11, CXCL9, IL15, IL17A, IL1RN, IL4, IL6, MIF
